Gene lists read by software from the paper's tables and supplementary files (Rummagene). Names were converted to human gene symbols, whatever the organism studied; row order is not kept.

Genes (33): CCNA2, GPN3, CENPU, RFC4, RUVBL1, PBK, CDCA3, IL17RB, MYBL2, PRRX1, TYMS, GINS2, POLE2, MCM3, PAICS, MRPL3, NEK2, CDC20, DKC1, RPL35, TTK, RRM2, ALG8, ATIC, MAD2L1, PLK1, NHP2, SSX2IP, GMNN, ITGB3BP, NME1, MCM6, KIF4A
Column: 6605229x1.doc-0-Gene_symbol
Caption: Click here for additional data file

Paper: PMC2736847
